Paper: PMC9938158
Source: Rummagene, which extracts columns of genes from supplementary tables. Genes are given as human symbols even where the study used another organism, and not in the table's order.

Column: 41598_2023_Article_30035.nxml--Gene
Caption: positively correlated with Metrnl level (all P < 0.05). As are shown in Table **6**  The correlation matrix of cytoadipokines mRNA expression in PATSFRP-4YKL-40VEGF-CVEGF-DVEGFR-3CTRP9Metrnl
Genes (7): CHI3L1, SFRP4, GAPDH, FLT4, C1QTNF1, VEGFD, C1QTNF9
